Paper: PMC3156725
Source: Rummagene, which extracts columns of genes from supplementary tables. Genes are given as human symbols even where the study used another organism, and not in the table's order.

Column: 1471-2350-12-98.nxml--Gene
Caption: We have previously reported a potentially deleterious germline variant of RAP80 (del8**1**)  Key operators in the BRCA1-dependent ubiquitin -mediated DNA damage recognition pathway and their currently known role in breast cancer predispositionRNF8RNF168UBC13RAP80AbraxasMERIT40BRCC45BRCC36
Genes (7): BABAM1, BABAM2, BRCC3, RNF168, RNF8, UBE2N, UIMC1
